Paper: PMC7351764
Source: Rummagene, which extracts columns of genes from supplementary tables. Genes are given as human symbols even where the study used another organism, and not in the table's order.

Column: 41598_2020_67588_MOESM9_ESM.xlsx-Suppl_Table_9-Suppl_Table_9_Real-Time_qPCR_primers
Caption: SYBR FAST qPCR Master Mix (Kapa Biosystems, MA) according to manufacturer’s instructions (Suppl. Table **9**)  Supplementary table 9
Genes (7): ITGB6, APOM, MMP12, PROM1, TEK, SVEP1, APLNR

Column: 41598_2020_67588_MOESM8_ESM.xlsx-Suppl_Table_8-Suppl_Table_8_List_of_primary_antibodies_used_for_western_blot_immunofluorescence_and_flow_cytometric_studies
Caption: Ehd3 and WT1 expression in mouse tdT GEC, the cells were stained with Zenon AF4**8**  Supplementary table 8
Genes (10): WT1, CAV1, NPHS1, EHD3, PECAM1, CDH5, VCAM1, ICAM1, TEK, SVEP1
